Paper: PMC9871559
Gene lists read by software from the paper's tables and supplementary files (Rummagene). Names were converted to human gene symbols, whatever the organism studied; row order is not kept.

Column: Data_Sheet_1.docx-1-Table_S2_Group_differences_in_immunoinflammatory_blood_biomarker_concentrations
Caption: administered to MA users. A description of questionnaires and cognitive tasks is available in **Supplementary Table 1**  Click here for additional data file
Genes (14): IL7, MMP2, IL6, MMP9, MPO, MMP3, IL10, CCL2, CCL13, MMP10, VEGFA, CRP, CCL17, CXCL10

Column: Data_Sheet_1.docx-2-Table_S3_Correlations_between_peripheral_blood_biomarkers_and_GSH_in_ACC; Data_Sheet_1.docx-3-Table_S4_Correlations_between_peripheral_blood_biomarkers_and_GSH_in_DLPFC
Caption: administered to MA users. A description of questionnaires and cognitive tasks is available in **Supplementary Table 1**  Click here for additional data file
Genes (15): BDNF, MPO, MMP10, IL7, CRP, MMP2, MMP3, CCL17, VEGFA, CCL13, CCL2, IL10, MMP9, IL6, CXCL10
